Paper: PMC3837576
Source: Rummagene, which extracts columns of genes from supplementary tables. Genes are given as human symbols even where the study used another organism, and not in the table's order.

Column: v1.xml-Table_1-Unnamed_0
Genes (53): AIMP1 AIMP2 ASH2L BAG2 BRCA1 CCNA1 CDK7 CDK9 CEP170 CIAO1 CNOT1 COPS5 CUL3 DCTN3 EEF1A1 EEF1AKMT3 EEF1E1 FN1 GBF1 GSTK1 HDAC3 HDAC5 HNRNPA1 HSPA8 HTRA2 IQGAP1 ITGA4 KBTBD7 MAGEA6 MAGED1 MEPCE METTL23 MYC NCAPD2 NCAPG NEK6 NELFCD NR2F1 PCLAF PLEC PNMA1 PRMT5 RAD21 RARS1 RPL27A RUVBL2 SF3A2 SIRT1 SIRT7 SMC2 SMC4 SUV39H1 WRAP73
